Gene lists read by software from the paper's tables and supplementary files (Rummagene). Names were converted to human gene symbols, whatever the organism studied; row order is not kept.

Genes (6): ATP5PF, F2, F3, F5, F7, F8
Column: dddt-15-4229.nxml--Formula; dddt-15-4229.nxml--Formula_Code
Caption: **Table 3**  Characterization of the Prepared PITA-ODTs and the Single ODT Containing PITA and LORNOPITA-ODTSF1F2F3F4F5F6F7F8The single ODT containing PITA and LORNOM1

Paper: PMC8504706
